Paper: PMC4742553
Gene lists read by software from the paper's tables and supplementary files (Rummagene). Names were converted to human gene symbols, whatever the organism studied; row order is not kept.

Column: fphys-07-00029.nxml--Gene_symbol
Caption: mitochondrial cristae, and elongated (lamellar) mitochondria after exercise and dietary restriction (Slocum et al., **2**)  Exercise and diet restriction induce gene expression changes in brown adiopose tissueUCP1NRF1GABPATFAMPGC1αPRKAA1ACAD11THEM2FABP3ACAA1BCPT1BSLC27A2
Genes (10): UCP1, SLC27A2, TFAM, NRF1, FABP3, PRKAA1, ACOT13, GABPA, CPT1B, ACAD11
